Gene lists read by software from the paper's tables and supplementary files (Rummagene). Names were converted to human gene symbols, whatever the organism studied; row order is not kept.

Genes (44): ABCB1, ABCC1, ABCC2, APOC1, APOC3, APOE, B4GALT2, CTLA4, CYP2C19, CYP2C9, CYP2D6, CYP3A4, CYP3A5, CYP4F2, ENOSF1, G6PD, GPX1, HLA-DQA1, HLA-DRB1, IRS1, ITGA2, ITGB3, MT-ND3, MTR, NAT2, NOS3, NR1I2, NTRK1, PEAR1, PTGS1, SLC19A1, SLCO1B1, SLCO2B1, SORCS2, TAP1, TOMM40, TYMS, UGT1A1, UGT1A3, UGT1A6, UGT1A7, VDR, VEGFA, ZSCAN25
Column: 41397_2022_289_MOESM5_ESM.xlsx-Gene-Disease_network-APOC1
Caption: Functional enrichment analysis of the **4**  Supplementary File 4

Genes (21): APOC1, APOC3, APOE, B4GALT2, CTLA4, CYP2C9, CYP4F2, ENOSF1, G6PD, HLA-DQA1, IRS1, ITGA2, ITGB3, NR1I2, SLCO1B1, SORCS2, TOMM40, UGT1A1, UGT1A3, UGT1A6, VEGFA
Column: 41397_2022_289_MOESM5_ESM.xlsx-Shared_gene-disease_network-Source
Caption: Functional enrichment analysis of the **4**  Supplementary File 4

Genes (27): ABCC2, APOC1, APOC3, CYP2C19, CYP2C9, CYP3A5, CYP4F2, GPX1, HLA-DQA1, HLA-DRB1, IRS1, ITGA2, ITGB3, MT-ND3, NOS3, NR1I2, PEAR1, PTGS1, SLC19A1, SLCO1B1, SORCS2, TAP1, TOMM40, UGT1A1, UGT1A3, UGT1A6, UGT1A7
Column: 41397_2022_289_MOESM5_ESM.xlsx-Shared_gene-disease_network-Target
Caption: Functional enrichment analysis of the **4**  Supplementary File 4

Genes (15): APOC1, APOC3, CTLA4, CYP2C19, CYP2C9, CYP2D6, CYP3A4, CYP3A5, CYP4F2, HLA-DQA1, IRS1, ITGA2, ITGB3, NTRK1, UGT1A3
Column: 41397_2022_289_MOESM5_ESM.xlsx-PPI_network_String-NOS3
Caption: Functional enrichment analysis of the **4**  Supplementary File 4

Genes (17): APOC3, APOE, CYP2C9, CYP2D6, CYP3A4, CYP3A5, CYP4F2, HLA-DRB1, ITGA2, ITGB3, NTRK1, PTGS1, UGT1A1, UGT1A3, UGT1A6, UGT1A7, VEGFA
Column: 41397_2022_289_MOESM5_ESM.xlsx-PPI_network_String-VEGFA
Caption: Functional enrichment analysis of the **4**  Supplementary File 4

Genes (26): APOC1, APOC3, APOE, B4GALT2, CTLA4, CYP2C19, CYP2C9, CYP2D6, CYP3A4, CYP3A5, CYP4F2, ENOSF1, G6PD, HLA-DQA1, IRS1, ITGA2, ITGB3, NR1I2, NTRK1, SLCO1B1, SORCS2, TOMM40, UGT1A1, UGT1A3, UGT1A6, VEGFA
Column: 41397_2022_289_MOESM5_ESM.xlsx-Expanded_PGx_biomarker_interact-NOS3
Caption: Functional enrichment analysis of the **4**  Supplementary File 4

Genes (31): ABCC2, APOC1, APOC3, CYP2C19, CYP2C9, CYP2D6, CYP3A4, CYP3A5, CYP4F2, GPX1, HLA-DQA1, HLA-DRB1, IRS1, ITGA2, ITGB3, MT-ND3, NOS3, NR1I2, NTRK1, PEAR1, PTGS1, SLC19A1, SLCO1B1, SORCS2, TAP1, TOMM40, UGT1A1, UGT1A3, UGT1A6, UGT1A7, VEGFA
Column: 41397_2022_289_MOESM5_ESM.xlsx-Expanded_PGx_biomarker_interact-VEGFA
Caption: Functional enrichment analysis of the **4**  Supplementary File 4

Genes (902): ABAT, ABCA1, ABCB1, ABCB11, ABCB5, ABCC1, ABCC10, ABCC2, ABCC3, ABCC4, ABCC5, ABCC9, ABCG2, ABCG8, ABO, ACE, ACE2, ACY3, ADA, ADAMTS1, ADAMTSL3, ADCK1, ADCY1, ADCY2, ADCY9, ADD1, ADGRL3, ADH1A, ADH1B, ADH1C, ADIPOQ, ADK, ADM, ADO, ADORA1, ADORA2A, ADRA1A, ADRA1B, ADRA1D, ADRA2A, ADRA2B, ADRA2C, ADRB1, ADRB2, ADRB3, AGAP1, AGBL4, AGT, AGTR1, AHR, AK2, AK4, AKAP13, AKT1, ALDH1A2, ALDH2, ALDH5A1, ALK, ALOX12, ALOX5, ALPL, AMACR, AMHR2, AMPD1, ANKFN1, ANKK1, ANKS1B, ANO2, AOC1, AOX1, APEH, APOA1, APOA5, APOB, APOC1, APOC3, APOE, ARG1, ARID5B, ARRB2, ARVCF, ASIC2, ASPH, ATF2, ATG16L1, ATG5, ATIC, ATM, ATP10A, ATP1A1, ATP1A2, ATP2A1, ATP2A2, ATP2A3, ATP5F1E, ATXN2L, B4GALT2, BAG6, BBS9, BCAR1, BCHE, BCL2, BCR, BDKRB1, BDKRB2, BDNF, BEST3, BIRC5, BMP5, BMP7, BMPER, BRAP, C11orf65, C18orf21, C1orf167, C3, C6, CA10, CA12, CA9, CACNA1A, CACNA1B, CACNA1C, CACNA1D, CACNA1E, CACNA1F, CACNA1G, CACNA1H, CACNA1I, CACNA1S, CACNA2D1, CACNA2D2, CACNA2D3, CACNA2D4, CACNB1, CACNB2, CACNB3, CACNB4, CACNG2, CALU, CAMK1D, CAPN10, CARD16, CASP1, CASP3, CASP9, CCHCR1, CCKBR, CCL11, CCL2, CCND1, CCNH, CCNY, CCR5, CD40LG, CD44, CD58, CD69, CD96, CDH13, CDH2, CDH4, CDK9, CDKN1A, CDKN1B, CELF4, CEP68, CERKL, CERS6, CES1, CES2, CETP, CFHR4, CHAT, CHD9, CHIA, CHPT1, CHRM3, CHRNA5, CHRNA7, CHST13, CLCN6, CLOCK, CMPK1, CNR1, CNTF, CNTN4, COL18A1, COL1A1, COL22A1, COL26A1, COL2A1, COMT, COQ2, CPA6, CPS1, CREB1, CRHR1, CRHR2, CRISPLD2, CRP, CRTC2, CRY1, CSK, CSMD1, CSNK1E, CTLA4, CTNNA3, CTNNB1, CUX2, CXCL12, CYB5R1, CYB5R2, CYB5R3, CYB5R4, CYBA, CYP11B2, CYP1A1, CYP1A2, CYP1B1, CYP24A1, CYP27B1, CYP2A6, CYP2B6, CYP2C18, CYP2C19, CYP2C8, CYP2C9, CYP2D6, CYP2E1, CYP2J2, CYP2R1, CYP3A4, CYP3A43, CYP3A5, CYP3A7, CYP4A11, CYP4F11, CYP4F2, CYP51A1, CYP7A1, CYSLTR1, DAOA, DBH, DCK, DDHD1, DDIT3, DDIT4, DDRGK1, DDX39B, DHFR, DIAPH3, DKK1, DNAAF9, DNMT3A, DOK5, DOT1L, DPP6, DPT, DPYD, DPYS, DRD1, DRD2, DRD3, DROSHA, DSE, DTNBP1, DTYMK, DUSP1, DUX1, EDN1, EDNRA, EGFR, EHF, EIF2AK4, EMSY, ENG, ENOSF1, EPB41, EPHA7, EPHX1, EPHX2, EPM2A, ERBB2, ERBB4, ERCC1, ERCC4, ERCC6L2, ERICH3, ESR1, ESR2, EXTL3, EYA4, F13A1, F2, F3, F5, F7, FAAH, FABP1, FAM177A1, FAM178B, FASTKD3, FBXL17, FCAR, FCER1G, FCER2, FCGR2A, FCGR2B, FCGR3A, FCHSD1, FCN2, FDPS, FGF2, FGFR4, FHIT, FKBP5, FMO1, FMO2, FMO3, FMO5, FOLH1, FOLR1, FOXA3, FOXP3, FPGS, FSIP1, FTO, G6PD, GABRA1, GABRA2, GABRA6, GABRG1, GABRP, GABRQ, GAD1, GAL, GALNT17, GALNT18, GALNT2, GALR1, GAPVD1, GATA3, GATA4, GATM, GCG, GCKR, GCLC, GDNF, GFRA2, GGCX, GGH, GHR, GIPR, GLCCI1, GLDC, GLP1R, GNAS, GNB3, GP1BA, GP6, GPR83, GPX1, GRAMD1B, GREM2, GRIA1, GRIA3, GRID2, GRIK1, GRIK2, GRIK4, GRIN1, GRIN2A, GRIN2B, GRK4, GRK5, GRM3, GRM7, GSK3B, GSTA1, GSTM1, GSTM3, GSTP1, GSTT1, H2AX, HCN1, HDAC1, HDAC11, HDAC9, HEMK2, HFE, HLA-A, HLA-B, HLA-C, HLA-DMA, HLA-DPB1, HLA-DQA1, HLA-DQB1, HLA-DRB1, HLA-DRB3, HLA-E, HLA-G, HMGCR, HMGCS2, HNF1A, HNF1B, HNF4A, HNMT, HOMER1, HPRT1, HRH1, HRH3, HRH4, HSD11B1, HSD3B1, HSPA1A, HSPA1L, HSPG2, HTR1A, HTR1B, HTR2A, HTR2C, HTR3A, HTR3B, HTR3E, HTR6, HTR7, HTT, IAPP, ICA1, IFIT1, IFNL3, IFNL4, IGF2BP2, IGF2R, IGFBP3, IL10, IL11, IL12B, IL13, IL17A, IL17F, IL18, IL1A, IL1B, IL1RN, IL21R, IL23R, IL27, IL3, IL4, IL6, IL6R, ILKAP, IMPDH1, IMPDH2, INSR, INVS, IRF6, IRS1, ITGA2, ITGA9, ITGB3, ITIH3, ITPA, IVL, KCNE1, KCNE2, KCNH2, KCNIP1, KCNJ1, KCNJ11, KCNJ6, KCNK3, KCNMA1, KCNMB1, KCNQ1, KCNQ2, KCNQ3, KCNQ4, KCNQ5, KDR, KIF6, KIR2DS4, KIRREL2, KLRC1, KLRD1, KLRK1, KMT2E, LAMB3, LDLR, LEP, LEPR, LIPC, LPA, LPIN1, LPL, LRP1, LRP1B, LRRC15, LRTM1, LST1, LTA, LTA4H, LTB, LTC4S, LYN, MAF, MAIP1, MAML3, MAPK1, MC1R, MC4R, MCPH1, MDGA2, MED12L, METTL21A, MGST1, MICB, MIEF2, MLLT3, MMP3, MMP9, MOCOS, MSANTD1, MSH3, MT-ND3, MTHFD1, MTHFR, MTOR, MTR, MTRR, MTTP, MUC21, MVK, MYC, MYD88, MYLIP, MYO10, MYO1H, MYT1L, NALCN, NAT1, NAT2, NBEA, NCAM1, NCF4, NCOA3, NECTIN4, NEDD4, NEDD4L, NEFM, NELFCD, NELL1, NEUROD1, NFATC1, NFE2L2, NFIB, NFKBIA, NGF, NKX6-1, NLRP3, NME1, NME2, NOD2, NOS1, NOS1AP, NOS2, NOS3, NOTCH4, NOX3, NPAS3, NPC1L1, NPHS1, NPIPB8, NPPA, NPS, NQO1, NQO2, NR1D1, NR1H3, NR1I2, NR1I3, NR3C1, NR3C2, NRG3, NRXN1, NRXN3, NT5C, NTNG1, NTRK1, NTRK2, NTS, NUBPL, NUCB2, NUDT15, OAS1, OASL, OCRL, OGDH, OPRD1, OPRK1, OPRL1, OPRM1, OR10P1, OR52E2, OR52J3, ORM1, OTC, OXT, P2RX7, P2RY1, P2RY12, P3H3, PACSIN2, PAH, PAPLN, PAPPA2, PAX4, PCSK9, PCYT1A, PCYT2, PDE3A, PDE4D, PDK1, PDLIM5, PEAR1, PGAP6, PGK1, PGR, PIK3R1, PKD2, PLA2G4A, PLAGL1, PLCD3, PLCE1, PLCG1, PLEKHA6, PLEKHH2, PLEKHJ1, PLIN1, PMCH, PNOC, PNPLA3, POLG, POLR3G, PON1, POR, POU5F1, PPA2, PPARA, PPARG, PPM1A, PRCP, PRDM16, PRKAA1, PRKAA2, PRKAB1, PRKAB2, PRKAG1, PRKAG2, PRKAG3, PRKCA, PRKCB, PRKCE, PROC, PROS1, PROX1, PRPF31, PRRC2A, PRSS53, PSMD14, PSORS1C1, PTGDR, PTGER2, PTGER3, PTGER4, PTGES, PTGIR, PTGS1, PTGS2, PTPN22, PTPRC, PTPRD, PTPRM, PTPRN2, PYGL, RABEP1, RAC1, RALBP1, REEP5, REN, RFK, RFPL4B, RGL4, RGS2, RGS4, RHBDF2, RHOA, RIPOR2, RORA, RPL7A, RPP30, RPTOR, RRP1B, RTKN2, RUFY2, RXRA, RYR1, RYR2, RYR3, SACM1L, SCAP, SCARB1, SCN1A, SCN2A, SCN4A, SCN5A, SCN9A, SCNN1A, SCNN1B, SCNN1G, SERPINC1, SERPINE1, SH2B1, SH2B3, SHMT1, SKIC3, SKOR2, SLC10A1, SLC12A3, SLC14A2, SLC15A1, SLC15A2, SLC16A7, SLC18A2, SLC19A1, SLC19A3, SLC22A1, SLC22A11, SLC22A12, SLC22A2, SLC22A3, SLC22A6, SLC22A7, SLC22A8, SLC22A9, SLC24A4, SLC25A31, SLC26A8, SLC26A9, SLC28A1, SLC28A2, SLC28A3, SLC29A1, SLC29A4, SLC2A2, SLC30A8, SLC30A9, SLC39A14, SLC46A1, SLC47A1, SLC47A2, SLC4A1, SLC6A1, SLC6A12, SLC6A2, SLC6A3, SLC6A4, SLC6A5, SLC7A5, SLC9A8, SLC9A9, SLCO1A2, SLCO1B1, SLCO1B3, SLCO2B1, SLCO3A1, SLIT1, SNAP25, SNX9, SOCS3, SOD2, SORCS2, SP1, SPATS2L, SPECC1L, SPINK5, SPON1, SPOPL, SPTA1, SREBF1, SRP19, SRR, STAT3, STAT6, STK39, STN1, STX1B, STX4, SULT1A1, SULT1A3, SULT1A4, SULT1C3, SULT1E1, SULT2A1, SUMO4, SV2C, TAAR6, TANK, TAOK3, TAPBP, TBC1D1, TBL1XR1, TBX2, TBXA2R, TBXAS1, TBXT, TCF19, TCF20, TCF7L2, TCL1A, TENM2, TET2, TEX10, TF, TGFB1, THBD, THRA, THRB, TJP1, TK1, TLR2, TLR3, TLR4, TMEFF2, TNF, TNFAIP3, TNFRSF10A, TNFRSF11A, TNFRSF1A, TNFRSF1B, TOLLIP, TOMM40, TOR1A, TPH1, TPH2, TPMT, TRAF1, TRAF3IP2, TREML4, TRIB2, TRIB3, TRPV1, TSC1, TSPAN5, TSPYL1, TSPYL5, TTC6, TUT7, TXNDC11, TXNRD2, TYMS, UBE2E2, UBE3C, UGGT2, UGT1A1, UGT1A10, UGT1A3, UGT1A4, UGT1A5, UGT1A6, UGT1A7, UGT1A8, UGT1A9, UGT2B15, UGT2B17, UGT2B4, UGT2B7, UMOD, USP24, UST, VASP, VDR, VEGFA, VKORC1, VKORC1L1, WNK1, XDH, XIRP2, YEATS4, ZBTB22, ZIC4, ZMAT4, ZNF235, ZNF343, ZNF385D, ZNF432, ZNF697, ZNF804A, ZNF816, ZSCAN25
Column: 41397_2022_289_MOESM3_ESM.xlsx-Drug-PGX_associations-Entity1_name
Caption: University of Liverpool [20–22] refer to drug interactions with three types of experimental therapies: (**1**)  Supplementary File 1

Paper: PMC9517961
